Paper: PMC12288964 (part 1 of 2)
Source: Rummagene, which extracts columns of genes from supplementary tables. Genes are given as human symbols even where the study used another organism, and not in the table's order.

Column: jciinsight-10-189636-s109.xlsx-AllAirwaysControlledForRegion-Unnamed_0
Genes (582): A1BG, A2M, AAK1, ACAT1, ACBD3, ACSF2, ACSL5, ACSS1, ACSS2, ACTB, ACTN1, ACTR3, ACYP1, ADAM10, ADPGK, AGFG1, AHNAK, AIDA, AK2, AK9, AKR7A2, ALAD, ALB, ALDH2, ALOX12B, ALOX15, ALOX5AP, ANP32A, ANPEP, ANXA2, ANXA3, AOC3, AP3B1, APCS, APOA1, APOA2, APOA4, APOH, APPL1, ARHGAP1, ARHGAP18, ARHGDIA, ARL6IP5, ARL8B, ARPC1B, ARPC2, ARPC4, ARPP19, ARRB1, ARVCF, ASL, ASPH, ASS1, ATAD3B, ATL3, ATP2A2, ATP5F1D, ATP5PF, ATP5PO, ATP6V1A, ATP8B1, ATXN2L, BAG3, BASP1, BDH2, BGN, BLVRB, BNIP1, BOK, BPIFB1, BROX, BZW1, C3, C4B, CA1, CALM1, CALR, CALU, CANX, CAP1, CAPG, CAPN7, CARS1, CAVIN1, CAVIN2, CBX1, CCDC124, CCDC13, CCDC170, CCDC181, CCDC40, CCDC6, CD44, CD63, CD74, CD82, CD9, CDA, CDC16, CDC37, CDC42, CEACAM6, CES1, CFAP126, CFAP161, CFAP20, CFAP206, CFAP44, CFAP46, CFAP53, CFAP77, CFB, CFL1, CIMAP1B, CIMIP2B, CKAP4, CKB, CLIC4, CLIP1, CLPX, CLTB, CMBL, CNIH4, CNN2, CNP, COL1A1, COL1A2, COL21A1, COL2A1, COL3A1, COL4A2, COL5A1, COL5A2, COLGALT1, COPA, COPB2, COPS2, CORO1A, CORO1C, COTL1, CP, CPSF1, CPT2, CRIP2, CROCC2, CSNK1E, CSRP1, CTSB, CTSD, CTSE, CUL1, CYB5A, CYB5B, CYC1, CYP51A1, CYSTM1, CZIB, DDRGK1, DDX60, DENR, DHRS7B, DMKN, DNAAF3, DNAAF5, DNAH1, DNAH10, DNAH7, DNAH9, DNAI1, DNAI2, DNAJB6, DNAJC3, DNAL1, DNALI1, DNASE2, DOCK9, DPP4, DPT, DPY30, DTD1, DTNA, DUSP23, DYNLL1, DYNLRB1, DYNLRB2, DYNLT1, DYNLT2B, EEA1, EEF1G, EEF2, EFHC1, EFHC2, EIF1, EIF2AK2, EIF2S2, EIF3J, EIF4A1, EIF5A, EIF6, ELMOD2, EMD, ENO1, ENO2, ENSA, EPB41L1, EPX, ETHE1, EXOC7, EXOSC3, EZR, F12, FAM3C, FARP1, FBN1, FBP1, FDFT1, FDX1, FGB, FGG, FHL1, FLNA, FOLR1, FXYD1, GAA, GALNT7, GART, GBF1, GDI1, GDI2, GLB1, GLRX, GLRX3, GLYR1, GMDS, GNPDA1, GOLGA3, GOLGA5, GOLGB1, GOLM1, GORASP2, GPI, GPNMB, GPRC5A, GRSF1, GSN, GSPT1, H1-10, H2AC6, H2AZ1, HADHB, HBA2, HBB, HBD, HCLS1, HDGFL3, HDLBP, HIBADH, HLA-A, HLA-DRA, HLA-DRB1, HLA-DRB3, HMGB2, HMOX2, HNRNPD, HNRNPH3, HNRNPLL, HP, HPX, HSBP1, HSD17B10, HSD17B13, HSD17B4, HSP90AA1, HSP90B1, HSPA4L, HSPA5, HSPA9, HVCN1, IFI16, IFT140, IFT22, IFT81, IGF2BP2, IGLL5, ILF3, IPO7, IQGAP1, ITGB2, JCHAIN, KCTD12, KNG1, KPNA6, KRT27, KRT36, LAMC1, LAMP1, LAMP2, LASP1, LCLAT1, LCP1, LDHA, LDHB, LGALS1, LMNA, LRRC23, LTF, LUM, LYN, MAGT1, MAL2, MANF, MAOB, MAPRE1, MARCKS, MECP2, MESD, MFAP2, MIA3, MICAL2, MIF, MLF1, MMAB, MMP9, MMRN1, MPDU1, MSN, MTCH1, MUC1, MUC5B, MUC7, MVP, MXRA5, MYDGF, MYH9, MYLK, MYO18A, MYO1C, MYOF, NAGA, NAGK, NAPSA, NARS1, NCCRP1, NCSTN, NDRG1, NDRG2, NDUFA10, NDUFA12, NDUFA9, NDUFAB1, NDUFV1, NES, NEU2, NHERF2, NID1, NIPBL, NME1, NME7, NME9, NMT1, NNT, NOP56, NPC2, NPHP4, NUCB2, NXF1, ODAD2, ODAD3, OGN, OSBP, OXCT1, P4HB, PACSIN2, PALM, PARK7, PARP4, PCCA, PCNA, PCYT1A, PDIA3, PDIA4, PDLIM2, PDLIM5, PDLIM7, PEBP1, PFKL, PGK1, PHIP, PHLDB1, PI4K2A, PICALM, PIERCE2, PIP, PKM, PLAA, PLD3, PLEC, PLEKHS1, PLP2, PLS1, POSTN, PPIA, PPIB, PPME1, PPOX, PPP3CA, PPT1, PRDX5, PRPSAP2, PRSS2, PRSS3, PSAP, PSMA1, PSMB1, PSMB2, PSMB3, PSMB4, PSMB5, PSMB6, PSMC3, PSMD12, PSMD6, PSMD9, PSME1, PSME2, PSPH, PTK7, PURA, PYCARD, RAB1A, RAB27A, RAB8A, RAD23B, RARRES1, RAVER1, RBM14, RBM17, RIBC2, RMDN1, RNASE3, RNF213, RNH1, ROCK1, RPL13A, RPL17, RPL26, RPL27A, RPL29, RPL3, RPL31, RPL32, RPL38, RPL6, RPL7, RPL8, RPLP0, RPN1, RPN2, RPS11, RPS19, RPS23, RPS24, RPS28, RPS7, RPS9, RSPH1, RSPH3, S100A10, S100A13, S100A2, S100A4, S100A6, SARS1, SAXO2, SAXO4, SCAMP1, SCAMP3, SCEL, SCGB2A2, SCGB3A1, SDC4, SEC31A, SEC63, SERPINA1, SERPINB2, SERPINF1, SERPINH1, SFTPA2, SFTPB, SLC23A2, SLC25A6, SLC27A2, SLK, SLURP2, SMARCD1, SMPD2, SMPD3, SNAP23, SNRPE, SNX6, SPAG8, SRCIN1, SRI, SRPRB, SRSF11, SSB, SSH3, STAM2, STBD1, STK24, STOM, STRAP, STT3B, STUB1, STX7, SUCLA2, SUGP2, SUSD2, SYNGR2, SYPL1, TAF15, TBL1XR1, TEKT1, TEKT4, TES, TF, TGM2, THNSL1, TMED2, TMED9, TMEM123, TMEM231, TMEM245, TMEM43, TMSB4X, TNC, TNS1, TOM1, TPM3, TPM4, TPP1, TPPP3, TRA2A, TRIM71, TRIP10, TSNAX, TTC21B, TTC38, TTR, TUBA1A, TUBA3E, TUBB1, TUBB2A, TUBB3, TUBB4B, TXNDC17, TXNDC5, TXNRD1, TYMP, UBA6, UBQLN1, UBXN1, UBXN11, UFC1, VAMP2, VAPB, VAV1, VDAC2, VIM, VPS25, VPS35, VPS4B, VPS51, WASHC2A, WASHC4, WDR54, WFS1, XPNPEP1, YARS1, YBX1, YTHDF2, YWHAG

Column: jciinsight-10-189636-s110.xlsx-Supplemental_Fig_2-24_proteins
Genes (24): AIDA, ANXA9, ARVCF, CA6, CDA, CNOT1, CYSTM1, DMKN, EXOSC3, GPNMB, H2AC6, KRT33B, KRT86, NES, PRSS2, PRSS3, PSAPL1, PSPH, QPCT, SMPD3, STBD1, TIMP3, U2AF2, ZG16B

Column: jciinsight-10-189636-s110.xlsx-Supplemental_Fig_2-175_proteins
Genes (175): AASS, ABCB10, ACOX3, ACSF3, ADNP, AGPS, AGRN, AK9, ANKRD65, ARHGEF12, ARL6IP4, B9D1, BCO2, BGN, CASP3, CBR4, CBY1, CC2D2A, CCP110, CD99, CDC16, CDHR3, CEP290, CEP83, CFAP126, CFAP157, CFAP206, CFAP210, CFAP44, CFAP46, CFAP53, CFAP70, CFAP73, CFAP74, CFAP91, CFAP95, CFAP99, CHL1, CHORDC1, COL21A1, CPE, CPT2, CSNK1E, CYB5D1, DCDC2B, DDX60, DECR2, DGKA, DHRS3, DHRS9, DNAAF1, DNAAF2, DNAAF9, DNAH1, DNAH2, DNAI3, DNAI4, DNAI7, DPYD, DRC10, DRC3, DSC2, DYDC2, DYNLT1, DZIP1L, ENAH, EP400, EPB41L3, ERLIN1, FAF1, FBXW9, FDFT1, FILIP1L, FMO5, GK, GNA13, HMGA2, HMGN1, HRAS, HSPBP1, HTT, IFT54, IGF1R, IGFBP7, IKBKB, IL18, IL37, IPO7, IQUB, ITPA, KCNQ1, KIF13B, KIF19, KLC2, KPNA1, KPNA6, KRT12, LCA5, LRRC18, LRRC23, LSM12, MAP9, MARK2, MBNL2, MCAT, MDH1B, METAP2, METTL3, MICU1, MKS1, MRPL12, MRPL46, MTOR, NAE1, NAT14, NBEA, NCOR1, NEBL, NELFE, NIPBL, NIPSNAP3A, NPHP1, NUP85, ODAD2, ODF2, OSBPL3, PGM3, PHPT1, PIERCE1, PIERCE2, PIR, PNPLA6, PODN, PPIL6, PPP5C, PUDP, RBKS, RBX1, RNF170, RP1, RPS6KA5, RRAS2, RRM2B, RTN1, SART1, SEC14L3, SERPINB5, SF3B4, SIGIRR, SIN3A, SLC44A4, SMARCD2, SMTN, SNTN, SPAG7, SPEF1, SPTA1, STK33, STRBP, SUGP2, SUN1, SUPT6H, TAPT1, THNSL1, TIMM8B, TMEM67, TTC38, TUBB3, TXNRD1, VCPIP1, VPS52, WDR38, WDR47, ZC2HC1A, ZC3H4

Column: jciinsight-10-189636-s110.xlsx-Supplemental_Fig_2-258_proteins
Genes (255): A1BG, ABCC1, ACOT7, ACSS2, ACTBL2, ACY1, AHCYL2, ALDH1A2, ALG1, AMBP, ANK1, ANKFY1, ANPEP, AP3B1, APOA4, ARFGEF1, ARFGEF3, ARHGEF2, ARL8B, ATP5MF, ATP6V0A1, ATP6V0D1, BAG3, BID, BPNT2, BSN, BTF3, C5, CA3, CAD, CALD1, CARHSP1, CARS1, CAV1, CBX5, CCDC9, CD163, CDV3, CEACAM6, CEP170B, CHMP1B, CHMP3, CLIC3, CNOT3, COG7, COLGALT1, COPE, COPZ1, CORO1C, CRK, CRYL1, CTSE, CTSS, CUL5, CUX1, CYP27A1, DBN1, DBR1, DCLK1, DCTN3, DNAJC13, DUSP23, EDF1, EEA1, EGFR, EIF2A, EIF3H, ELANE, EMILIN1, ENTPD1, EPB41, EPS15, EPS15L1, EPS8, ESYT2, F2, FABP3, FABP4, FAHD2A, FBXL8, FERMT3, FHL1, FKBP9, FNTA, FSCN1, GALK1, GALNT1, GALNT2, GALT, GATM, GBP1, GET4, GLB1, GLS, GMFB, GNG10, GOLT1B, HABP2, HCLS1, HMOX1, HSD17B2, HVCN1, IFI16, IGF2R, IRF2BP2, ISOC1, ITGAV, ITGB2, ITGB4, ITIH2, IVL, KDM1A, KGD4, KYAT3, KYNU, LAD1, LARP1, LARP7, LEO1, LIMS1, LPCAT1, LPP, LSM7, LSP1, MAP1S, MCTS1, MET, MIEN1, MLPH, MMP7, MNDA, MOCS3, MRPL19, MRPL4, MRPS18A, MT-ATP6, MT-ND5, MUC4, MX1, MYL9, NAA15, NAPSA, NDUFB5, NDUFB8, NDUFS8, NDUFV2, NFKB1, NKX2-1, NNMT, NT5C3A, NUDCD2, NUDT16, PAK1, PALLD, PAPSS2, PARP4, PAWR, PCK2, PDE4DIP, PDPR, PGK2, PHYHD1, PIH1D1, PIN4, PIP4K2A, PKN2, PLAA, PLEKHF2, PLOD3, POTEI, PPIL4, PPP2R5E, PPWD1, PRG3, PRPF3, PRPF40A, PRRC2C, PRXL2A, PSME3, PSMG1, PTCD3, PTK7, PYGL, QKI, RAB8A, RABEP2, RABIF, RAD21, RAP2B, RDH13, REEP5, RHOC, RHOT1, RTCA, S100A13, SCIN, SCLT1, SEC24D, SEL1L, SERPINB9, SGTA, SHTN1, SLC25A6, SLC27A3, SLC2A1, SLC35F6, SLC4A1, SNAP23, SNX9, SPNS1, SPON1, SPTB, SQSTM1, SRP54, SSH3, SSR3, STK24, STRN, STUB1, STX12, SULT2B1, SUOX, SUPT4H1, SYVN1, TAP1, TAP2, TAPBP, TFRC, TIMM50, TMED3, TMTC3, TNC, TOMM40, TPSB2, TRIP10, TRIP11, TTC1, TTLL12, TTR, UBE2K, UBE2O, UBQLN4, UCHL5, UGT1A6, VMA21, VPS26B, VPS36, VPS4A, WARS2, WASL, WDR82, WNK1, YARS1, YLPM1, ZNF207

Column: jciinsight-10-189636-s110.xlsx-Supplemental_Fig_2-104_proteins
Genes (104): ABCF3, ACOT13, ACSS3, ADH7, APPL1, ARHGAP18, ARHGAP25, ARL6IP5, ATG3, ATP2A3, BCKDHA, BKGD, BPIFB1, CAST, CAVIN3, CD109, CD14, CD81, CDH5, CILP, CLIC5, CNOT3, COL4A3, CRK, CSPP1, DCTN3, EFEMP2, EHD3, ELN, ENTPD1, EXOSC2, FERMT2, GAS2L2, GBP1, GIMAP4, GMPR2, GNA11, GNG10, GNG2, GNG5, GOLGA1, GPAA1, H1-3, HAGH, HMGB2, HPGD, HPRT1, ITGA1, KANK3, KLC2, KLK5, KRT6C, LACRT, LBR, LSS, LYPD3, MCAM, MGP, MGST3, MRC2, NEBL, NFIB, NIBAN1, NIT1, OSTF1, PALM, PLEKHO2, PLPBP, PM20D1, PRKAR1A, PRPF19, PTGR2, QNG1, RAB8B, RALA, RAP2B, RASIP1, RDH14, RHOC, SCGB2A2, SERPINB9, SFTPC, SLC2A1, SMTN, SNRPE, SNX18, SORBS3, SPCS3, STXBP1, TAP1, TM7SF2, TMEM100, TNXB, TOM1L2, TPM2, TRIP10, TST, VAMP2, VAMP5, VDAC3, VKORC1, VWF, WASF2, WIPF1

Column: jciinsight-10-189636-s110.xlsx-Supplemental_Fig_2-383_proteins
Genes (382): ABCD3, ACAA1, ACAD8, ACAD9, ACIN1, ACP5, ACSF2, ADAR, ADK, ADPRS, ADRM1, ADSL, AGR2, AKAP13, ALDH18A1, ALDH1B1, ALDH3B1, ANK3, ANKZF1, APEX1, APOB, APOBR, APOO, AQP4, ARAP1, ARFGAP1, ARL8B, ARPC1A, ASPH, ATP13A1, ATP5PF, ATP6V1F, BAG3, BAIAP2, BAIAP2L1, BASP1, BCLAF1, BID, BPNT1, BTF3L4, BUB3, C1QA, CA3, CAMK2D, CAPRIN1, CASP3, CCDC6, CD55, CDC50A, CDH1, CDH3, CDK11B, CDS2, CFAP57, CGN, CHCHD6, CHMP1A, CHMP2A, CIMAP1B, CLIC6, CLINT1, CLPTM1, CMTM7, CNP, COL14A1, COL2A1, COPB1, COPG2, COPS5, CPSF7, CRABP2, CRCT1, CROCC, CST3, CTSE, CYBB, CYP27A1, CYP2S1, CYP51A1, DCLK1, DDX19A, DDX23, DDX46, DFFA, DHRS1, DHRS7B, DIABLO, DLG1, DNAH11, DNAJA1, DNAJB2, DNAJB6, DNAJC7, DNM1L, DPM1, DSC2, DSG2, DUOX1, DUSP14, DYNC1LI1, DYNC1LI2, EEF1E1, EFTUD2, EIF3B, EIF4B, EIF4G2, EIF5, EIF5B, EMC1, EMC2, EMC8, EPS15, EPS15L1, EPS8L1, EPS8L2, ERMP1, ESRP2, EXOC4, FARSA, FDXR, FKBP15, FKBP3, FKBP8, FKBP9, FLNC, GAK, GALK1, GC, GCDH, GFPT1, GIPC1, GLB1, GMFB, GMPPA, GOLGB1, GPS1, GRN, GSTA2, GUSB, HCK, HDDC2, HDGFL2, HIBCH, HIGD1A, HMGB3, HMOX2, HNMT, HNRNPA0, HNRNPAB, HNRNPUL1, HSD17B8, HSPH1, HUWE1, IL18, IPO7, ITPR2, JPT2, KLC1, KLC4, KRT33B, LAD1, LAMC2, LARS1, LEMD2, LETM1, LNPEP, LPCAT3, LRRC47, LSP1, LSR, LYPLA2, MANF, MAPK14, MARCKS, MARS1, MGST1, MICAL1, MISP, MPRIP, MRPL21, MUC1, MYO1E, MYO1F, NARS1, NBAS, NCLN, NDRG2, NDUFA2, NDUFB10, NDUFS7, NEDD8, NKX2-1, NME2, NPEPL1, NSFL1C, NSUN2, NTPCR, NUP210, NUP35, NUP93, OCLN, OGFR, OGN, OGT, OLA1, OSGEP, OTUB1, PABPC4, PARP1, PAWR, PBLD, PCBD1, PCCA, PCCB, PCK2, PCNA, PCNP, PDAP1, PDLIM4, PDXK, PFDN2, PFKFB2, PFKP, PFN2, PGAM5, PGM2L1, PHPT1, PI4K2A, PITPNA, PITRM1, PKP3, PLAA, PLGRKT, PLOD1, PLXDC2, PMM2, POLDIP3, POLR2B, POLR2E, PPA2, PPP1R12C, PPP1R7, PPP2R2A, PPP4C, PRG2, PRH1, PRKAA1, PRKCD, PRODH, PRPF31, PRPF6, PRPF8, PRPS1, PRPSAP2, PRR12, PRRC1, PSMB10, PSMB7, PSMD1, PSMD13, PSMD4, PSMD6, PSMD8, PSPC1, PTGR1, PTPA, PTPN11, PYGL, RAB11FIP1, RAB32, RAD23A, RAD23B, RANBP1, RANBP3, RBBP7, RBBP9, RBM3, RECQL, RETREG3, REXO2, RHOT2, RNPS1, RPL17, RPL18A, RPRD1B, RPS15, RPS17, RPS24, RPS4Y1, RPS6KA1, RPS6KA3, RPS7, RRAGB, RRM2B, SACK1H, SAE1, SARS1, SART3, SCCPDH, SCGB1A1, SCRN1, SEC16A, SEC23B, SEC23IP, SEL1L, SEPHS1, SERPINF1, SF1, SF3B1, SFXN1, SH3GLB1, SHMT1, SHTN1, SKP1, SLC25A1, SLC25A13, SLC25A6, SLC30A9, SLIRP, SMARCA5, SMARCC2, SMC1A, SNRNP70, SNRPA, SNRPN, SNTB2, SNW1, SNX12, SON, SORBS2, SPNS1, SPR, SPRR1A, SQSTM1, SRP68, SSB, STARD10, STEAP3, STEAP4, STIM1, SVIL, SYNE2, SYTL1, TBCB, TBL2, TCIRG1, THEM6, THUMPD1, TIMM50, TJP2, TKFC, TM9SF2, TM9SF4, TMED1, TMED7, TOM1, TOMM70, TOR1AIP1, TPR, TPT1, TRABD, TRAP1, TRIM29, TTR, TUBB3, TXNDC12, U2AF1, UBA2, UBAP2L, UBE2L3, UBE4A, UCHL3, UFC1, USP15, VPS18, VPS4B, WDR5, YAP1, YBX3, YIF1A, ZMPSTE24, ZNF185

Column: jciinsight-10-189636-s110.xlsx-Supplemental_Fig_2-128_Proteins
Genes (128): ABCF3, ACE, ACSL5, ACSS3, ADPGK, AFDN, ALCAM, ALPL, AP1G1, ARHGAP18, ARHGAP25, ASL, ATP2A3, ATP5IF1, ATP6V0A1, ATP6V1H, BCKDHA, CD109, CDH5, CEACAM5, CEACAM6, CHI3L1, CHMP4A, CILP, CLIC5, COL4A3, CPM, CSPP1, DAP, DDI2, DHCR7, DHRS4, DPM3, DPP4, EHD3, EPB42, ERG28, EXOSC2, F11R, FDX1, GAS2L2, GMPR2, GNG10, GNG5, GOLGA1, GPAA1, GPD1, H2BC18, HACD3, HAGH, HDAC1, HK3, HMGCL, HMOX1, HSD17B11, IFI30, ITGA3, KANK3, KLC2, KLK10, KPNA3, KRT12, KRT6C, KRT71, KRT86, LAMA3, LARP4, LGALS9, LGALSL, LPCAT1, LSS, LYPD3, LYPLAL1, M6PR, MFN2, MPDU1, MTARC2, MUC5B, MVD, MYO1G, NCEH1, NDUFB6, NEBL, NEFM, NME3, NXF1, PAPSS2, PEF1, PLEKHO2, PM20D1, PMPCA, PON2, POTEI, PPM1A, PREP, PRPH, PSAPL1, PTGR2, QNG1, RASIP1, RBM39, RCC1, RDH14, RPS29, SDCBP, SFTPC, SIAE, SLC27A3, SMU1, SNAPIN, SPTLC1, SRRM2, SRSF9, TACSTD2, TAP2, TECR, TM7SF2, TMEM100, TMEM245, TOM1L2, TOP1, TST, TSTD1, UBE2V2, VAMP5, VTI1B, WBP2, WFS1

Column: jciinsight-10-189636-s110.xlsx-Supplemental_Fig_2-383_proteins_1
Genes (741): A1BG, AAK1, AAMDC, ABCF2, ABI3BP, ACO1, ACSL3, ACTL6A, ADIRF, ADPRS, ADSL, ADSS2, AGFG1, AGO1, AGO2, AGR2, AGT, AIF1, AIMP1, AKAP12, AKAP9, ALDH18A1, ALDH1A3, ALDH1B1, ALDH1L2, ANK2, AP1M1, AP3B1, APEX1, API5, APOB, APOBR, APOC1, APOO, ARF6, ARFGAP2, ARHGAP35, ARL1, ARL8B, ARPC1A, ARPP19, ARRB1, ASPH, ASPN, ATOX1, ATP1B3, ATP2B1, ATP5MF, ATP5MK, ATP5PF, ATP6V1C1, ATP6V1D, ATP6V1F, ATXN10, BAG3, BANF1, BASP1, BCLAF1, BPNT1, BPNT2, BROX, BSN, BTF3, BTF3L4, BUB3, BZW1, C11orf96, C12orf57, C1QA, C1QBP, C1R, C1orf198, C4A, C6, C7, C8A, C8B, C8G, CA3, CAB39, CACNA1A, CACNA2D1, CACYBP, CAMK2D, CAP2, CAPRIN1, CARS1, CASK, CASP1, CBR3, CBX1, CBX5, CCDC50, CD209, CD82, CD99, CDC5L, CDH1, CDH13, CDS2, CDV3, CELSR1, CEP131, CEP290, CFAP46, CFAP57, CFHR1, CFL2, CHCHD2, CHMP1B, CHMP2A, CHMP3, CIAPIN1, CILP2, CIRBP, CLC, CLEC16A, CLEC3B, CLIC2, CLINT1, CLPP, CLPX, CMA1, CMBL, CMPK1, CNN1, CNP, CNPY3, COL10A1, COL14A1, COL15A1, COL16A1, COL21A1, COL2A1, COL4A5, COL8A2, COLEC12, COMP, COPB1, COPS2, COPS5, COPS7A, COXFA4, CPA3, CPQ, CPSF7, CPVL, CRABP2, CRKL, CRTAC1, CRTAP, CRYAB, CRYL1, CSNK2A1, CSRP2, CST3, CTHRC1, CTSL, CTSS, CUL4A, CYB5B, CYBB, CYC1, CYP7B1, CZIB, DAB2, DAG1, DBT, DCAF1, DCLK1, DCN, DCPS, DCTN4, DDX19A, DDX46, DENR, DGKA, DGLUCY, DHX30, DIABLO, DIAPH2, DLG1, DMD, DNAH1, DNAH2, DNAH6, DNAI7, DNAJA1, DNAJA2, DNAJB2, DNAJC13, DNAJC5, DNAJC8, DNM1L, DOCK1, DOCK2, DPM1, DPY30, DRG1, DTNA, DUSP3, DUT, DYNC1LI1, DYNC1LI2, DYNLL1, DYNLL2, EDF1, EEFSEC, EFTUD2, EIF1, EIF1AY, EIF2AK2, EIF2B4, EIF2S2, EIF3B, EIF3D, EIF3G, EIF3H, EIF3J, EIF4B, EIF4E, EIF4G2, EIF5, EIF5B, ELOB, EMC1, EMILIN2, EML1, ENAH, ENSA, EPS15, EPS15L1, ERBIN, ERLIN1, ESD, ESYT2, ESYT3, EXOC4, EXOC7, F12, F9, FAHD1, FAM107B, FAM3C, FARSB, FBLIM1, FBLN2, FBP2, FHAD1, FHL2, FHL3, FILIP1L, FKBP10, FKBP3, FKBP4, FKBP5, FKBP7, FKBP8, FKBP9, FLNC, FMO3, FUNDC2, FXR1, GALK1, GALNT2, GBE1, GC, GCDH, GFPT1, GGT5, GLB1, GLRX3, GMPPA, GMPPB, GNA13, GNAI1, GNB4, GOLGA4, GORASP2, GPC1, GPX4, GSPT1, GSTA2, GSTM1, GSTT1, GTF2F2, GUK1, HAAO, HABP2, HDGFL2, HDGFL3, HIGD1A, HIP1, HLA-DPA1, HMCN1, HMGB3, HMGN2, HNMT, HNRNPAB, HNRNPH2, HNRNPUL1, HOOK3, HRAS, HRG, HSBP1, HSPA12A, HSPB6, HSPH1, HTRA1, HUWE1, HYI, IDH3B, IFI16, IFITM1, IGF2R, IGFBP7, IKBIP, IL16, IPO5, IQGAP2, IRAG1, ISYNA1, ITGA2, ITGA5, ITGA7, ITGA8, ITGAV, ITGB3, ITGB5, ITIH3, ITPR1, ITSN1, KGD4, KIAA1217, KLC1, KLKB1, LACTB, LAMA4, LAMB1, LAMTOR1, LAMTOR2, LARS1, LDB3, LEMD2, LMOD1, LNPK, LPCAT2, LRPAP1, LRRC47, LRRC59, LRRFIP2, LSM6, LSM7, LSP1, LTBP1, LTBP4, LYPLA2, MANF, MAP1B, MAP2K2, MARCKS, MARCKSL1, MARS1, MBNL2, MCTS1, MECP2, MESD, MFAP4, MFGE8, MGAT1, MICAL1, MMRN1, MMUT, MNS1, MOB1B, MOXD1, MRE11, MRGPRF, MRPL12, MRPS6, MUSTN1, MXRA7, MYH3, MYO1E, MZB1, NAA10, NAE1, NANS, NAP1L1, NARS1, NAXD, NAXE, NCF2, NCK1, NCKAP1, NDRG2, NDUFA10, NDUFA12, NDUFA2, NDUFA6, NDUFA7, NDUFA9, NDUFB1, NDUFB5, NDUFS7, NEDD8, NENF, NEXN, NFKB1, NID2, NIPSNAP3A, NME2, NMT1, NNMT, NPLOC4, NRAS, NRP1, NSFL1C, NT5E, NUCB2, NUDT21, NUP54, NUP62, NUP93, OAT, OCRL, OGN, OLA1, OLFML1, OLFML3, ORM2, OSBP, OTUB1, OXSR1, P3H1, P4HA1, P4HA2, PABPC4, PARP1, PCBD1, PCCB, PCNP, PCOLCE, PDAP1, PDCD4, PDCD6, PDE3A, PDIA5, PDLIM3, PDLIM4, PDLIM5, PDPR, PDXK, PERP, PFDN1, PFDN2, PFDN4, PFDN5, PFDN6, PFKP, PFN2, PGAM5, PGM5, PHLDB1, PIN1, PIP4K2B, PITPNA, PITPNB, PLA2G2A, PLB1, PLCD1, PLGRKT, PLOD1, PMM2, PODN, POGLUT3, PPA2, PPBP, PPFIA1, PPFIBP1, PPIL3, PPM1G, PPP1CC, PPP1R12B, PPP1R12C, PPP1R13L, PPP1R14A, PPP1R18, PPP1R7, PPP2R2A, PPP2R5D, PPP3R1, PRG2, PRG3, PRKAA1, PRKACA, PRKAG1, PRKCD, PRKG1, PRNP, PRPF6, PRPF8, PRPS1, PRR12, PRRC1, PSMB10, PSMB7, PSMD1, PSMD12, PSMD13, PSMD4, PSMD6, PSMD9, PSPC1, PTGDS, PTGES3, PTGIS, PTGR1, PTGS1, PTK2, PTPA, PTPN11, PTPN23, PTPRC, PTRHD1, PUF60, PXN, PYGL, PYGM, PYM1, RAB11FIP1, RAB23, RAB27B, RAB31, RAB32, RAB34, RAB35, RAB3GAP2, RAC2, RAD23B, RALB, RANBP1, RANBP3, RANGAP1, RAP1A, RBBP9, RBM12, RBMS1, RBP1, RBP4, RBPMS, RBX1, RCN2, RCN3, RECQL, REEP5, REXO2, RIGI, RNF20, RNPS1, RP2, RPA1, RPL17, RPL18A, RPL38, RPRD1B, RPS12, RPS15, RPS17, RPS24, RPS6KA3, RPS7, RRAGB, RTRAF, S100A13, SAE1, SAFB, SARS1, SART3, SCAMP1, SCCPDH, SCGB1A1, SCGB2A1, SCRN1, SCYL1, SDF4, SDHB, SEC24B, SEC24D, SEPTIN5, SEPTIN6, SERPIND1, SERPINF1, SERPINF2, SF1, SF3B1, SF3B4, SFRP2, SGCB, SGCD, SGCE, SH3D19, SH3GLB1, SH3GLB2, SH3KBP1, SH3PXD2B, SKP1, SLC23A2, SLC25A1, SLC25A6, SLC39A7, SLIRP, SLK, SLMAP, SMARCA2, SMARCC2, SMC1A, SNAP29, SNCG, SNRNP70, SNRPA, SNRPA1, SNRPB2, SNRPN, SNTB2, SNX12, SNX27, SNX6, SNX9, SORBS1, SORBS2, SORD, SPARC, SPATS2L, SPCS1, SQSTM1, SRP14, SRP54, SRP68, SRP72, SRP9, SRPX, SSB, SSH3, SSPN, STAM2, STAMBP, STAT3, STAT5A, STAU1, STK11IP, STK24, STK26, STK3, SUCLA2, SUPT16H, SVIL, SYAP1, SYK, SYNE1, SYNM, SYNPO, SYNPO2, TAF15, TBCB, TBL2, TCEA1, TCOF1, TFG, TGFB1I1, TGOLN2, THBS1, THBS2, THRAP3, THSD4, THY1, TIA1, TIMM9, TINAGL1, TLN2, TMA7B, TMED2, TMED4, TMED7, TMEM87B, TMOD1, TMSB4Y, TMX3, TNFSF13, TOM1, TOMM70, TOR1AIP1, TPR, TPT1, TRAP1, TRIOBP, TRIR, TSG101, TSLIG3A, TSLIG3B, TTR, TUBB2B, TUBB3, TWF2, TXNDC12, TXNRD1, U2AF1, U2AF2, UBA2, UBA7, UBAP2L, UBE2I, UBE2M, UBR4, UCHL1, UCHL3, UFC1, UNC13D, UNC45A, USP15, VAC14, VAPB, VBP1, VPS13C, VPS28, VPS36, VPS4B, VPS52, VWA1, WASHC2A, WASHC4, WASHC5, WDFY1, WDR44, XPNPEP1, XRN2, YBX3, YKT6, ZMPSTE24, ZNF207, ZNF638
